Paper: PMC9234291
Gene lists read by software from the paper's tables and supplementary files (Rummagene). Names were converted to human gene symbols, whatever the organism studied; row order is not kept.

Column: Table1.DOC-0-Cytokines; Table1.DOC-2-Cytokines
Caption: Click here for additional data file
Genes (22): IL17A, CXCL9, HGF, CSF3, IL6, CCL27, IL4, CSF1, IL5, IL1RN, CCL2, MIF, IL13, IL18, IL10, VEGFA, CXCL10, TNFSF10, IL2, CCL5, KITLG, IL7

Column: Table1.DOC-1-Cytokines
Caption: Click here for additional data file
Genes (20): KITLG, IL13, CSF3, IL5, VEGFA, CXCL9, IL7, IL10, TNFSF10, IL4, IL2, CXCL10, MIF, CCL27, HGF, CCL2, IL6, IL18, IL1RN, CSF1

Column: Table1.DOC-3-Cytokines; Table1.DOC-4-Cytokines
Caption: Click here for additional data file
Genes (24): IL13, IL18, MIF, IL1RN, CCL2, IL4, IL7, IL10, CSF1, CCL5, CXCL9, CSF3, KITLG, CCL27, HGF, CXCL10, CCL7, IL6, IL17A, IL9, VEGFA, IL2, TNFSF10, IL5
